Source: Rummagene, which extracts columns of genes from supplementary tables. Genes are given as human symbols even where the study used another organism, and not in the table's order.

Genes (17): ALCAM, APOC3, CLDN6, DKK1, FGA, FGB, FGG, FREM1, KRT19, NLRP1, NUPR1, PTGR1, S100A4, SCARA3, SFN, SLC2A3, YLPM1
Column: BMRI2016-1648030.nxml--Gene_short_name
Caption: To further confirm the RNA-Seq data, specific primers were designed (**Table 3**)  Primers for qRT-PCR validationKRT19DKK1APOC3FGGPIFB2SLC2A3FGAFGBCLDN6SFNFREM1ALCAMYLPM1SCARA3NLRP1S100A4PTGR1NUPR1

Paper: PMC5018317
